Paper: PMC4861959
Source: Rummagene, which extracts columns of genes from supplementary tables. Genes are given as human symbols even where the study used another organism, and not in the table's order.

Column: srep25711.nxml--RBP
Caption: linking RBPs to their target transcripts for each RBP (see Materials and Methods and **Table 1**)  List of human RBPs, their number of target transcripts and source of CLIP dataAGO1AGO2AGO3AGO4ALKBH5ATXN2C17ORF85CAPRIN1CPSF1CPSF2CPSF3CPSF4CPSF6CPSF7CSTF2CSTF2TDGCR8EIF4A3ELAVL1EWSR1EZH2FBLFIP1L1FMR1FUSFXR1FXR2HNRNPA1HNRNPA2B1HNRNPCHNRNPDHNRNPFHNRNPHHNRNPMHNRNPUIGF2BP1IGF2BP2IGF2BP3LIN28ALIN28BMOV10NOP56NOP58NUDT21PTBP1PTBP2PUM2QKIRTCBSRRM4TAF15TARDBPTIA1TIAL1TNRC6ATNRC6BTNRC6CWDR33YTHDF2ZC3H7B
Genes (58): AGO1 AGO2 AGO3 AGO4 ALKBH5 ATXN2 CAPRIN1 CPSF1 CPSF2 CPSF3 CPSF4 CPSF6 CPSF7 CSTF2 CSTF2T DGCR8 EIF4A3 ELAVL1 EWSR1 EZH2 FBL FIP1L1 FMR1 FUS FXR1 FXR2 HNRNPA1 HNRNPA2B1 HNRNPC HNRNPD HNRNPF HNRNPM HNRNPU IGF2BP1 IGF2BP2 IGF2BP3 LIN28A LIN28B MOV10 NOP56 NOP58 NUDT21 PTBP1 PTBP2 PUM2 QKI RTCB SRRM4 TAF15 TARDBP TIA1 TIAL1 TNRC6A TNRC6B TNRC6C WDR33 YTHDF2 ZC3H7B
